Paper: PMC7136241
Source: Rummagene, which extracts columns of genes from supplementary tables. Genes are given as human symbols even where the study used another organism, and not in the table's order.

Column: 41598_2020_Article_63151.nxml--Gene_Name
Caption: glyceraldehyde-3-phosphate dehydrogenase (GAPDH). Applied Biosystems inventoried primers and Taqman probes for CYP3A4 (assay ID: Hs0043002**1**)  Primer sequences for each geneSOX17FOXA2CDX2VILLIN (VIL1)MUC2LYSOZYME (LYZ)LGR5EPHB2OCCULUDIN (OCLN)ZO-1GAPDH
Genes (8): CDX2 MUC2 FOXA2 TJP1 GAPDH EPHB2 LGR5 SOX17
